Source: Rummagene, which extracts columns of genes from supplementary tables. Genes are given as human symbols even where the study used another organism, and not in the table's order.

Genes (714): ATP7A, KCTD18, SIRT5, PSMB2, SCNN1D, SMCR8, PAPPA, RARS2, PDIA2, LCORL, MCF2L, USP18, MINAR1, BMAL2, RASD1, ZCWPW2, CST7, EIF4E, PURB, GIPC2, STX2, CYLD, SMIM15, MAPK11, MGAT5B, PHB1, CHMP7, KBTBD2, FST, MRPL3, ELFN2, TAF1D, DAZAP2, RHNO1, SPCS3, USP14, CA12, GOSR2, CXCL3, IFT56, RABIF, PRPF38A, HFE, KAT6A, BRSK2, MRPL30, CA13, SAMD9L, TIMMDC1, PFN2, PSMB9, MESD, PALMD, TCN1, SLC25A29, CCDC148, ADAM29, DMAC1, ZMIZ2, SP110, RNF216, FARP1, ASCC3, RUFY3, ETNK1, SETMAR, MAU2, GLO1, MAP1B, USP7, SLC17A5, GSK3B, PHF20, CYB5B, ATPSCKMT, RAD23B, VWA5A, SAMD9, PCF11, ALDH7A1, H2AJ, GLOD4, PTBP3, PSMD14, STRBP, ZNF785, PARP12, KNOP1, LTAP1, INIP, MBD2, CHD7, RIBC2, TG, ISCA1, OGFRL1, GXYLT2, GPNMB, SLC30A6, MCOLN3, MLF1, TIGD1, SAT1, TIA1, IFNAR1, C21orf58, IRF7, CPM, TUG1, TBPL1, P2RY6, MRPS7, NIFK, ZNF688, COX20, NBPF1, TMEM131, SP8, RSPO3, SP2, CAVIN2, PGBD5, IGF2BP3, SEPHS1, SLFN13, BMPR2, GNG4, MDM2, ATP6V1G1, PHACTR4, RANBP1, MED27, RPS3, ZNF747, MX1, FXN, IL1RAP, UBE2D1, TRIM66, ODAD4, RGS14, B3GNT5, AGO2, TRMT10C, AREG, DOCK4, IFI16, HIBCH, RHOV, MRPS10, ITSN1, EFEMP1, RFC5, PEBP1, IFI6, PYGO1, CD24, ISG15, RGS17, SLC11A2, ST3GAL1, POLR3E, PRPS1, PCID2, CYBC1, IFITM1, SNRNP27, ACACB, COX19, ITPRIPL2, DDIT4L, CP, TNFRSF10D, TMEM38A, ARHGAP22, CLDN23, FNDC3B, UBN2, BRCA1, TMEM144, BAG2, TBC1D24, HMGN1, HPS5, NPL, COL4A4, RAVER2, ADIPOR1, ZNF277, PDHA1, NRBP2, HERC5, ROR1, PRKAR2B, DBT, C5orf46, SFXN4, CAPN6, LRRC23, PRDX6, CXCL1, RAB1A, SFN, DIP2A, ADAM12, NFATC2IP, HDAC6, MRRF, ZNF667, UROS, DKK1, FBN2, MBTPS2, TCF4, PINK1, RAE1, INTS12, SAMHD1, PNO1, ABITRAM, SKP2, LDLR, TAF2, ZNF519, TSSK6, YPEL2, IFIH1, SERPINI1, CLTA, ERMAP, CXCL8, RAB3A, BMP4, ZNHIT6, DTX3L, SEZ6L2, ALPK1, ATAD2, TTC13, OTUD1, TWIST2, RALB, FARSB, HOXD3, BTBD1, XBP1, CIRBP, TPK1, ACSL3, KIFC2, ACTR3B, ANAPC1, ASAH2B, HGSNAT, TGM1, SORBS2, GABPB1, BCL2L11, SSB, ACAT1, GPD1L, RNF139, KHDC1, TMEM121, EHD1, WFDC1, B3GLCT, TDP2, LGALS3, NDUFV3, CROT, FABP1, LUC7L, IER3, C1R, PRSS1, PLSCR1, NDUFAF7, MEGF6, RASGRP2, MRPL35, FTH1, AIFM1, AK2, ELF2, KLF4, CBR4, MAP3K2, ZNF630, KIF2C, PPA2, ATG5, VPS37C, GNRHR, RSL1D1, ALKBH5, CNBP, STK3, PAN2, AAK1, SYNRG, PRELID1, USP37, WWOX, CTNNA1, GIN1, EIPR1, ALX3, ACKR3, CAVIN1, MAP2K4, AGPS, PPP1R26, USP36, SLFN5, TRIM59, CBX5, ARL6IP6, MAOA, ZC3H15, PICALM, THAP6, ELP3, ALCAM, DDX6, IDS, MAPKAP1, EEF1A1, TPM4, SRI, RBM4, BBX, TNFAIP6, MEAF6, PARL, VOPP1, ITGB8, NSD2, SSRP1, RNF14, SGCB, PPP2CB, PSIP1, CNN3, CTSL, INA, PPP4R3B, ZNF711, RRAS2, HES1, IFT25, AGMAT, TNRC6A, BACE1, SNX5, POPDC3, GOLGA7, MRPL15, CD55, SMAD1, SH3BGRL2, CGGBP1, ECI2, CYB561D1, PFAS, COPS8, AGGF1, KIAA0930, INSL4, DTNA, UTP18, APC, SCO1, IQGAP2, MAP3K7CL, RAB23, PCSK9, RFWD3, DIO2, PKDCC, ERLIN2, CNOT9, CFAP70, PDSS1, CD58, VPS54, CD9, LRRC8C, DNAH1, GGTLC1, UBA5, ACACA, UBXN2B, TMEM67, XK, ZDHHC14, SUMO1, PYROXD1, GNB1, RSU1, CYP24A1, BZW2, TGOLN2, BRD9, TIPRL, SLC25A17, SMC6, AKIRIN1, C1orf21, DAND5, STOM, H2AC8, PAK2, ZNF322, SOAT1, RAB21, SAG, UBE2J2, TTBK2, LRRC42, CDK15, UBE2Z, GNPTAB, TESMIN, PTGS2, EPM2AIP1, GPAM, ARL4D, CEP57, WASHC4, TRAPPC6B, ATF1, PAIP2, TMEM97, ALG13, UQCRC2, BTN3A2, LEPR, DCTD, S100A6, PERP, IBA57, TCF3, CACNA1H, SPAG9, TMEM62, PPP2R2B, MAVS, PACRGL, RDH10, KIF5B, PRKRA, FRMD6, MAD2L1, WASL, ISG20, ALKBH3, BDH2, FAM204A, PPFIBP1, TAF1L, GLB1L, KCNH5, MSRA, ECHDC1, BTN2A1, NEK6, LIPA, ING5, RHOBTB3, PTPRF, LARP7, CMBL, STAT1, NELL2, UBE2N, HDAC1, PLAUR, SLC67A2, CMTM6, HNRNPAB, NIN, FAM13A, NRP1, PCDHB2, TMEM177, TUT7, EGF, VDAC1, RAB27B, FAM13C, MAMLD1, ZBED8L, JKAMP, MTFR1L, DEPDC1, LRP8, BHLHE40, SERINC3, DCAF8, ARPP19, TRIM73, SLF2, MSI2, RARA, DCP2, VMA21, SAR1B, ANKRD49, KHSRP, TRIM56, GALC, GRHL1, ZNF789, ABHD13, TULP3, SRSF11, DAP3, ITFG1, CUX1, PANX1, CDK6, RNF170, RBBP5, BET1, RHEB, HADH, CDK12, PRDM9, TOMM20, EXOC4, PHF6, SEMA6D, SULF1, THADA, TSFM, GNL3, HESX1, PIAS2, PRNP, RNLS, PAPSS2, CFL2, PGM2L1, BCKDHB, FANCE, YAP1, SNX3, ATP2A3, PTHLH, NAA15, TMEM17, CPE, STX12, STK32B, OSBPL11, SIAE, BACH2, IFI27L1, CXCL2, TIMM21, IPO7, PITHD1, HMGA2, TANC1, SLC7A11, CADPS, KDM6A, AQP3, TRPA1, PRELID3B, RIGI, PARP9, CHCHD4, PIGK, PIGV, ASXL1, MYLK3, ARSL, INTS4, DISP1, GPRASP3, MERTK, PLEKHA1, ZNF106, BRD2, MACF1, UMPS, MORF4L1, MAGT1, PTTG1IP, CKS1B, HLA-E, RAB18, MATR3, TSPYL4, TPD52L1, KARS1, TM9SF2, GSE1, CCL17, EPS8, GTF2E2, TMEM80, ODAD3, GNB4, NIP7, TMEM50A, CYP3A4, NOS1, CUL1, FOXN3, KRT14, GALNT15, CALCOCO2, SAMM50, MPI, LDLRAP1, SLC7A2, TAP1, CYCS, KLK15, CCL5, MAN2A2, RWDD4, TRAPPC10, FBXO46, AIMP1, GABRG2, PTGFRN, PYM1, KCND1, PEX13, COL12A1, GINS4, APOL6, CNPPD1, MTPAP, RUVBL1, PSTK, CCK, ZNF639, CAMK2D, TDRD7, PAQR5, SLC25A3, CPNE3, ATP2C1, IER5L, BTN3A3, NRG4, URI1, AP3D1, ARMCX4, RELCH, MT2A, ALKBH1, PHACTR2, SP100, MKNK2, INSIG1, LIFR, SPMIP8, BICDL1, RALBP1, PCNP, ZDHHC24, NENF, LATS2, NOX5, FAM161A, IFRD1, OAS1, CRISPLD2, DENND11, RCL1, ZFP36L1, IFI44, NR4A3, CD86, IFIT2, HIPK2, ERO1A, TAB3, MBOAT1, NIPSNAP2, CPSF6, CASZ1, DRP2, LEPROTL1, CTNNBL1, RALGAPA1, WFDC3, CD47, RHBDD1, IFI27, MGA, RTF2, CHST11, PPP1R3E, NUP58, MGST1, CHD2, CAB39L, NACC2, PAFAH1B1, MEOX1, DBF4B, ARFGAP3, ANKRD60, NFIA, SYT17, GARIN3, GALNT1
Column: pone.0041267.s003.doc-0-Gene_Symbol
Caption: were upregulated by SLC44A5 (NC > siSLC and Vector < SLC; p = 1.3E-24; **Table S1**)  (DOC)  Click here for additional data file

Paper: PMC3399839
